Paper: PMC12705929
Gene lists read by software from the paper's tables and supplementary files (Rummagene). Names were converted to human gene symbols, whatever the organism studied; row order is not kept.

Column: 44446_2025_52_MOESM1_ESM.pdf-16-Common
Genes (32): CCNA2, MGAM, HPSE, GAPDH, PRKCQ, PRKCD, TREH, PFKFB3, SLC5A1, IGFBP3, PRKCG, GBA1, CA13, SLC28A3, FOLH1, FGF2, PRKCE, IDO1, NGFR, PRKCH, HSPA5, ESR2, VEGFA, DAO, FGF1, FUCA1, DHODH, CDK2, MAPK1, PRKCB, ADORA2B, CCNA1

Column: 44446_2025_52_MOESM1_ESM.pdf-30-Common
Genes (15): IMPDH1, SLC5A4, MMP12, CDK2, IMPDH2, HSP90AA1, AMPD3, DTYMK, PSEN1, APH1B, APH1A, ADORA1, SI, CDK1, MME
